Paper: PMC3501222
Source: Rummagene, which extracts columns of genes from supplementary tables. Genes are given as human symbols even where the study used another organism, and not in the table's order.

Column: emboj2012275s2.xls-HE_genes-Genes_bound_by_SCL_TAL1_FLI1_C_EBPb_in_the_HE
Caption: Supplementary Table 1
Genes (2084): AARS1 ABCA1 ABCA4 ABCB11 ABCC4 ABHD2 ABLIM1 ABLIM2 ABR ACKR3 ACOT11 ACSF3 ACSL3 ACTB ACTBL2 ACTG1 ACTN4 ACTR8 ACVR1B ADAM12 ADAM19 ADAM9 ADAMTS1 ADAMTS17 ADAMTS2 ADAMTS9 ADAMTSL1 ADAMTSL4 ADD2 ADGRA2 ADGRF1 ADGRF5 ADGRG1 ADGRG6 ADGRL2 ADGRV1 ADIPOQ ADIPOR2 ADK ADNP ADORA1 ADORA3 ADPRHL1 ADRB1 AEBP2 AFAP1L1 AFAP1L2 AFF1 AFF3 AFG1L AGAP1 AGBL4 AGFG1 AHCTF1 AHCYL1 AHNAK AHR AIG1 AIMP1 AK1 AK3 AKAP10 AKAP13 AKNAD1 AKT1S1 ALDH18A1 ALG8 ALKBH1 ALKBH3 ALOX12 ALOX5AP AMN1 AMOTL1 AMOTL2 AMPD3 ANAPC13 ANGEL1 ANGEL2 ANK1 ANK3 ANKRD1 ANKRD11 ANKRD28 ANKRD40 ANKRD44 ANKRD50 ANKS1A ANO1 ANO2 ANO6 ANXA2 ANXA5 ANXA6 AP1G1 AP1M1 AP3M1 APBB2 APLP2 APOBEC4 APP AQP8 ARF6 ARFGAP1 ARHGAP10 ARHGAP18 ARHGAP21 ARHGAP22 ARHGAP23 ARHGAP24 ARHGAP26 ARHGAP28 ARHGAP29 ARHGAP6 ARHGAP8 ARHGDIB ARHGEF18 ARHGEF28 ARHGEF3 ARHGEF7 ARID1A ARID3A ARID5A ARL15 ARL4C ARL8B ARPC2 ARSA ARSG ARSI ARSJ ASAP1 ASIC2 ASPRV1 ASTN2 ASZ1 ATF1 ATF3 ATF6 ATF7IP ATG10 ATG7 ATIC ATL1 ATOH8 ATOX1 ATP11A ATP12A ATP13A3 ATP1A1 ATP1B3 ATP2B1 ATP2B4 ATP6V0A1 ATP6V0C ATP6V0D1 ATP6V1C1 ATRNL1 ATXN1 ATXN2L ATXN7L1 AUTS2 AXIN2 AZIN1 B3GNT2 B4GALT1 B4GALT5 B9D2 BAALC BABAM2 BACE2 BACH2 BAD BAHCC1 BAMBI BANF2 BANK1 BANP BATF3 BAZ2B BBC3 BBS9 BCAR1 BCAR3 BCAS2 BCAS3 BCKDHB BCL2 BCL2L1 BCL3 BCLAF1 BCO1 BCOR BCR BEND4 BEND6 BEST1 BICD2 BID BIN1 BIN3 BIRC6 BLCAP BLM BLOC1S4 BLTP3B BMF BMP1 BMP2K BMPR1A BNC1 BNIP3 BNIP3L BORCS5 BPGM BRCA1 BRF2 BST1 BTBD9 BTD BTG1 BTG2 C12orf57 C3AR1 CABLES1 CABP1 CACNA1A CACNA1B CACNA1D CACNA2D1 CADM1 CALD1 CALM1 CALM2 CALML3 CAMK1D CAMK1G CAMK2D CAPN10 CAPN2 CAPN8 CAPRIN1 CAPZA2 CARD10 CARMIL1 CASS4 CAV1 CAVIN1 CAVIN2 CBFA2T3 CBLB CBR4 CBX3 CBX5 CCDC126 CCDC25 CCDC3 CCDC42 CCDC80 CCDC83 CCDC9 CCDC97 CCL2 CCN1 CCN2 CCN4 CCND1 CCND3 CCNI CCNJ CCNJL CCNL1 CCNT1 CCR1 CCR4 CCR7 CD109 CD164 CD180 CD2 CD276 CD28 CD34 CD44 CD47 CD82 CD93 CDC16 CDC42 CDC42BPA CDC42BPB CDC42EP1 CDC42EP4 CDCA2 CDH17 CDH2 CDH22 CDH3 CDH5 CDH8 CDK10 CDK6 CDK8 CDK9 CDKAL1 CDKL1 CDKL3 CDKN1A CDKN2D CDKN3 CDNF CDRT4 CDS2 CDT1 CDYL2 CEMIP2 CEP41 CERS6 CETN3 CFAP20 CFAP45 CFDP1 CGNL1 CHCHD6 CHD2 CHD9 CHEK2 CHERP CHID1 CHN1 CHRDL2 CHRM3 CHST11 CHST12 CHST15 CHST3 CIBAR2 CIRBP CITED2 CKAP4 CLASP1 CLASP2 CLCN3 CLDN19 CLDN23 CLDN3 CLDN4 CLEC16A CLIC4 CLIC5 CLIP2 CLSTN2 CLU CLXN CMTM6 CMTM8 CNIH3 CNN3 CNOT1 CNOT7 CNR2 CNTN5 CNTNAP1 CNTNAP2 COBLL1 COL12A1 COL13A1 COL18A1 COL22A1 COL23A1 COL4A1 COL4A2 COL5A1 COL5A3 COL8A1 COL9A2 COMMD5 COPB1 COPS8 COQ2 CORO1C CORO2B COX18 COX4I1 COX4I2 COX5A COX7A2L CPLX2 CRADD CREB3L1 CREB3L2 CRHBP CRIM1 CRISPLD2 CSDE1 CSF1 CSF1R CSF2RA CSGALNACT1 CSNK1A1 CSNK1E CSRP1 CTBP2 CTDP1 CTDSPL CTLA4 CTNNA1 CTR9 CTSB CTSO CTTNBP2NL CUBN CUEDC1 CWH43 CX3CL1 CXCL1 CXXC5 CYSLTR2 CYTH1 DAAM1 DAAM2 DAB2 DAB2IP DAD1 DAPK1 DAPK3 DAZL DCLK2 DCN DCP1A DCTN6 DDAH1 DDC DDIT4 DDR1 DDX19B DDX3X DDX5 DDX6 DENND2A DENND2B DENND3 DENND4A DERA DERL1 DESI2 DGKD DGKE DGKI DGUOK DHRS1 DHRS3 DHRS9 DHX37 DHX40 DIDO1 DIP2B DISC1 DKK3 DLC1 DLG1 DLG2 DLG5 DLGAP1 DLGAP4 DLK1 DLX2 DLX3 DMXL1 DNAH5 DNAJB12 DNAJB6 DNAJC5B DNASE1L3 DNM3 DNTT DOCK4 DOCK6 DOCK8 DOCK9 DPH3 DPPA2 DPPA4 DPYSL2 DPYSL3 DRC8 DSP DST DTL DTWD2 DUSP1 DUSP10 DUSP16 DUSP4 DUSP6 DUSP7 DYNC1H1 DYNC1LI1 DYRK1A DYRK3 E2F2 E2F3 EAF1 EAPP ECE1 ECM1 ECSCR ECT2 EDN1 EDNRB EEA1 EEF1A1 EEF2 EEIG1 EEIG2 EFNA5 EFNB1 EFNB2 EGFL7 EGFR EGLN1 EGLN3 EHD1 EHD4 EIF1 EIF2A EIF3H EIF4A2 EIF4EBP1 EIF4ENIF1 EIF4H EIF5 ELF1 ELK3 ELK4 ELL ELOVL5 EMC4 EMCN EMILIN2 EML4 EML6 ENC1 ENG ENOX1 ENPP1 ENPP6 ENSA ENTPD1 ENTREP2 EPAS1 EPB41 EPHA2 EPHA4 EPHB4 EPS15L1 EPS8 EPS8L3 EPSTI1 ERC2 ERCC3 ERCC4 ERG ERGIC1 ERI1 ERLIN2 ERRFI1 ERV3-1 ESAM ESRP1 ESRP2 ESRRB ETF1 ETS1 ETV6 EVI5 EXOC2 EXOC4 EXOC6 EXOC6B EXPH5 EXT1 EXTL3 F11R F13A1 F2R F2RL1 F2RL2 FABP5 FAF2 FAM107B FAM110B FAM120A FAM163A FAM167A FAM168A FAM181B FAM43A FAM76A FARP1 FARS2 FAT1 FBLIM1 FBLN2 FBN1 FBRSL1 FBXL18 FBXO16 FBXO32 FBXW2 FCGR1A FCHO2 FCHSD2 FEM1B FERMT2 FEZ2 FGD2 FGD3 FGD5 FGF3 FGFR1 FGGY FGR FHDC1 FHIP1A FHIP2A FHIT FHL2 FHL3 FHOD1 FIGLA FILIP1 FILIP1L FLI1 FLNA FLNB FLRT2 FLT1 FLT4 FMNL2 FMOD FN1 FNBP1 FNDC3A FNDC3B FNDC7 FNIP2 FOS FOSB FOSL2 FOXJ2 FOXK1 FOXL1 FOXN3 FOXS1 FPGS FRMD4A FRMD4B FRMD5 FRMD6 FRMD8 FRRS1 FRY FSCN1 FSTL1 FTO FUBP3 FURIN FYB1 FYN FYRD1 FZD2 FZD4 FZD7 GAB1 GAB2 GABPB1 GADD45A GADD45G GALNT15 GALNT18 GALNT2 GALNT9 GAN GAP43 GAREM1 GARIN4 GAS6 GAS7 GASK1B GATA2 GATA4 GATB GCC1 GCNT1 GDPD5 GFOD1 GFOD2 GFPT2 GGNBP2 GHR GIMAP4 GIMAP6 GIPC2 GIT2 GJA5 GJA8 GLDC GLG1 GLI3 GLIS1 GMDS GMEB2 GMFB GMFG GMNN GNAI3 GNG12 GNG2 GNPDA1 GNS GOLGA7 GORAB GOT1 GPC5 GPC6 GPR142 GPR156 GPR158 GPR39 GPRC5C GPX1 GPX4 GRAMD1B GRAMD4 GRB10 GREM2 GRID1 GRIP1 GRK5 GSAP GSC2 GSE1 GSG1L GSTA4 GTF2A1 GTF2F1 GTF3C6 GTPBP3 GTPBP4 GYG1 GYPA GYPC H1-2 H1-4 H3-3A H3C1 H4C14 H4C8 HAAO HACD4 HAND1 HAND2 HDAC11 HDAC5 HDGF HDLBP HECW2 HELZ HERC1 HERPUD1 HERPUD2 HES1 HEXA HEYL HHAT HHEX HIPK1 HIPK2 HIVEP1 HIVEP2 HIVEP3 HJURP HK2 HLX HMBOX1 HMG20A HMGA2 HMGB1 HMGCR HMGN2 HMGXB3 HMOX1 HNRNPA2B1 HNRNPA3 HNRNPC HNRNPDL HNRNPF HNRNPH1 HNRNPL HOOK2 HOOK3 HOPX HOXB1 HPSE2 HRH1 HS1BP3 HS6ST2 HSCB HSD17B2 HSP90AA1 HSPA12A HSPA12B HSPA14 HSPA4 HSPA5 HSPA8 HTR1D HTR2A HTRA1 HTRA3 HUNK ID1 ID3 IDH1 IDO2 IER2 IER3 IER5 IER5L IFFO2 IFNAR1 IFNB1 IFNGR1 IFT122 IGDCC3 IGF1 IGF1R IGF2BP2 IGF2BP3 IGFBP3 IGFBP4 IGSF3 IKBKB IL15 IL17B IL17RA IL1R1 IL1R2 IL1RAP IL34 IL4R IL6ST IMPACT ING1 ING2 ING3 INO80C INPP4B INPP5A INPP5D INPP5K INSIG1 INSR INTS6 INTS7 IPO5 IPO9 IPPK IQCK IQGAP1 IQGAP2 IRAG1 IRAK2 IRF2 IRF2BP2 IRF8 IRS2 ISCA1 ISX ITGA1 ITGA2 ITGA3 ITGAM ITGB1 ITGB3 ITGB5 ITGB6 ITPKB ITPR1 ITPR2 ITPRID2 ITPRIPL2 IYD JADE1 JADE2 JAK1 JAKMIP3 JAZF1 JDP2 JMJD1C JPH2 JUN JUNB KAT6A KAT6B KATNAL1 KATNB1 KBTBD4 KCNA5 KCNAB1 KCNIP1 KCNK16 KCNK5 KCNMA1 KCNMB1 KCTD10 KCTD4 KCTD7 KDM6B KDR KIAA1217 KIF13A KIF13B KIF14 KIF21B KIF26B KIF2C KIRREL3 KL KLF10 KLF2 KLF3 KLF6 KLF9 KLHDC4 KLHL29 KLHL36 KLHL6 KMT2A KMT2E KPNA4 KPNB1 KRT7 KRT78 KRT80 KSR1 LAMA5 LAMC1 LAMC2 LAPTM4A LARGE1 LARP1 LARP6 LATS2 LBR LCLAT1 LCMT1 LCORL LCP2 LCTL LDB3 LDLR LDLRAD3 LDLRAP1 LECT2 LEKR1 LEO1 LETM2 LGALS3 LGALS9 LGMN LIAS LIFR LIMA1 LIMCH1 LIMK1 LIMS1 LIN54 LIPC LITAF LMNA LMO2 LNPEP LONRF1 LOXL1 LOXL2 LOXL4 LPAR1 LPCAT3 LPGAT1 LPIN2 LPL LPP LRCH1 LRIG2 LRRC27 LRRC36 LRRC55 LRRC58 LRRC8B LRRC8D LRRFIP1 LRRN2 LSM14A LTA4H LTBP1 LUM LUZP1 LYN LYRM1 LYRM7 LYST LZTS1 MACF1 MACO1 MACROD2 MAD1L1 MAFK MAGI1 MAGI3 MALL MALT1 MAMDC2 MAML2 MAML3 MAN1C1 MANBA MAP2K3 MAP3K3 MAP3K4 MAP3K5 MAP4K5 MAPK1IP1L MAPK6 MAPKAPK2 MAPT MARCKS MARCKSL1 MARK3 MAST4 MBNL1 MBNL2 MBOAT1 MBP MCC MCHR1 MCL1 MCTP1 MCU MDC1 MDFIC MDGA2 ME3 MECOM MED12L MED13L MED21 MED25 MED29 MED4 MED9 MEF2A MEF2D MEIS1 MEP1A MEST METTL6 MEX3A MFGE8 MFHAS1 MGA MGMT MGRN1 MICAL2 MICAL3 MICU1 MICU2 MID1 MIDN MIGA1 MINDY1 MINPP1 MITF MLH3 MLLT10 MLYCD MMP19 MMP2 MMP28 MNAT1 MNT MON1B MPG MPHOSPH8 MPZL1 MREG MRO MRPL12 MRPL14 MRPL23 MRPL33 MRPL52 MRPS18A MRPS23 MRPS28 MRTFB MSH3 MSH5 MSI2 MSL3 MSRA MSX2 MTAP MTARC1 MTCH2 MTDH MTF2 MTHFD1L MTMR10 MTMR12 MTMR6 MTSS1 MTTP MTUS1 MTUS2 MVB12B MVD MYADM MYCN MYCT1 MYH10 MYH9 MYL12B MYL9 MYLK2 MYLK3 MYLK4 MYO10 MYO18A MYO1E MYO1G MYO3B MYO9B MYOCD MYOF MYOZ1 N4BP1 N4BP2L1 NAA38 NAB2 NABP1 NAP1L1 NAT10 NAV1 NAV2 NBEA NCEH1 NCF2 NCK2 NCKAP5 NCOA2 NCOA3 NCOR2 NDEL1 NDFIP1 NDFIP2 NDRG1 NDST1 NDUFS3 NEDD9 NEFL NEGR1 NEK2 NEK4 NEK6 NEK7 NEK9 NENF NEURL3 NEUROD1 NF1 NFAT5 NFATC1 NFE2 NFE2L2 NFIA NFIB NFIC NFIL3 NFKB1 NFKBIA NFKBIL1 NFKBIZ NFX1 NFYB NHS NHSL2 NIBAN2 NINJ2 NISCH NKIRAS1 NMNAT2 NNAT NOCT NODAL NOL10 NOS1AP NOTCH1 NPAS3 NPC2 NPFFR2 NPHP3 NPL NPR1 NR1D1 NR1H4 NR4A1 NR6A1 NRDC NRG4 NRIP1 NRP1 NRP2 NSD3 NSMCE1 NSMCE2 NT5C1A NT5C2 NT5DC1 NT5E NT5M NTAQ1 NTN4 NUAK1 NUFIP2 NUP188 NUP58 NUP93 NUPR1 NXN NYNRIN NYX OAF OCIAD1 OCIAD2 OCLN ODC1 ODF1 OIT3 OLFM2 OPCML OPTN ORAI3 OSBPL8 OSGEP OSMR OTUB1 OTUD4 OXGR1 OXNAD1 OXR1 OXTR P2RY1 P2RY2 P4HB PACRG PACSIN2 PAG1 PAK1IP1 PALLD PALM2AKAP2 PARD3 PARD3B PARD6B PARK7 PARP16 PARVA PATJ PCBP1 PCCA PCDH7 PCED1B PCF11 PCGF5 PCIF1 PCNX2 PCSK6 PDCD4 PDCD6IP PDE4D PDE7B PDGFB PDLIM1 PDLIM5 PDLIM7 PDSS2 PECAM1 PECR PELI1 PER1 PFKFB3 PGF PGM1 PGS1 PHACTR1 PHACTR2 PHF20 PHF7 PHGDH PHLDA1 PHLDA3 PHLDB2 PIAS1 PICALM PIGK PIGN PIK3CB PIK3R1 PIK3R3 PIM1 PIM3 PIP4K2B PIWIL4 PKD1L2 PKDCC PKM PKP2 PLAAT1 PLAC1 PLAC8 PLAT PLAU PLB1 PLCB1 PLCG2 PLCL2 PLEKHA4 PLEKHG2 PLEKHM3 PLEKHO2 PLG PLK2 PLPBP PLPP1 PLPP7 PLTP PLXNA4 PLXNC1 PLXND1 PMP2 PMP22 PNKD PNRC1 PNRC2 PODXL POFUT3 POLA2 POLD3 POLG2 POLR2A POLR2E POLR3B POLR3GL POMP POP5 POR POU2F1 PPARD PPCDC PPFIBP1 PPM1A PPM1H PPM1L PPP1R12A PPP1R15A PPP1R3B PPP1R9A PPP1R9B PPP2R3A PPP2R5A PPP2R5C PPP3CA PPP4R1 PPP4R3A PRDM1 PRDX1 PRDX6 PRICKLE1 PRICKLE2 PRKAB1 PRKAG2 PRKAR1B PRKAR2B PRKCD PRKCE PRKCH PRKCI PRKG1 PRMT5 PRND PRNP PROKR2 PROM1 PRPF40A PRR5 PRR5L PRRX1 PRSS48 PRTG PSAP PSD3 PSEN1 PSEN2 PSMA6 PSMD12 PSMD4 PTCH1 PTGES3 PTGFR PTGIS PTGS1 PTK2 PTK2B PTMA PTP4A1 PTPA PTPDC1 PTPN1 PTPN12 PTPN14 PTPRD PTPRE PTPRG PTPRJ PTPRM PTPRQ PXN PYM1 PYROXD2 QKI QRFPR QTMAN RAB11FIP1 RAB20 RAB21 RAB27B RAB31 RAB4A RABGAP1L RABGEF1 RABGGTA RAD23A RAD23B RAD51B RAI14 RALGPS2 RANBP2 RAP1A RAP2A RAP2B RAPGEF1 RAPGEF3 RAPGEF5 RAPH1 RARB RARS1 RASA3 RASAL2 RASGEF1B RASGRP3 RASL11B RASSF2 RASSF3 RASSF4 RB1 RBKS RBM26 RBM39 RBM47 RBMS1 RBMS3 RBPMS RBPMS2 RCBTB2 RCHY1 RCSD1 REEP3 RERE RFESD RFX8 RGL1 RGS3 RGS8 RHBDF1 RHOB RHOBTB1 RHOC RHOH RHOU RIN3 RIPOR3 RLIM RMND1 RNASEH2A RND1 RND2 RNF150 RNF157 RNF182 RNF216 RNF217 RNF222 RNF7 ROCK2 RORA RP1L1 RPL10A RPL11 RPL13 RPL14 RPL18 RPL3 RPL41 RPL6 RPL9 RPN1 RPP14 RPS21 RPS24 RPS27A RPS6KA1 RPS6KA2 RPTOR RPUSD4 RRAGA RRAS2 RRBP1 RRP15 RSBN1L RTKN2 RTN1 RTN4 RUNX1 RUNX1T1 RUNX2 RUSC2 RXRA RYK RYR2 S100A10 S1PR1 SACK1B SACS SAMD12 SAMD4A SAMD8 SAP18 SASH1 SAXO6 SBF2 SBNO2 SCAP SCARA3 SCARB1 SCD5 SCFD2 SCGB3A1 SCHIP1 SCRIB SCRN1 SDCCAG8 SEC14L2 SEC23IP SEC24C SEC31A SEC61B SEC61G SEMA4D SEMA4F SEMA6D SEMA7A SENP6 SERINC5 SERP2 SERPINE1 SERPING1 SERPINH1 SETD4 SETD7 SF3A3 SF3B3 SFI1 SFMBT2 SFPQ SFTPB SFXN3 SGCA SGCE SGK1 SGMS1 SGPP1 SH2D3C SH2D4A SH3BGRL2 SH3BP4 SH3BP5 SH3GL1 SH3GL3 SH3GLB1 SH3PXD2A SH3RF1 SH3RF3 SH3TC1 SH3TC2 SHANK3 SHB SHE SHISAL2A SHROOM3 SIAH1 SIAH2 SIGLEC1 SIK3 SIPA1 SIPA1L1 SIPA1L2 SIPA1L3 SIRT4 SIRT5 SKAP1 SKI SLA SLBP SLC12A2 SLC12A3 SLC12A8 SLC14A2 SLC15A1 SLC16A1 SLC16A12 SLC16A13 SLC17A4 SLC17A5 SLC19A3 SLC1A7 SLC20A1 SLC20A2 SLC22A1 SLC22A23 SLC24A4 SLC25A1 SLC25A25 SLC25A30 SLC25A33 SLC25A4 SLC2A1 SLC2A3 SLC30A1 SLC30A5 SLC30A8 SLC35F5 SLC38A1 SLC38A10 SLC38A2 SLC38A4 SLC38A7 SLC38A9 SLC39A11 SLC39A13 SLC39A9 SLC40A1 SLC44A1 SLC44A3 SLC45A1 SLC45A4 SLC4A1AP SLC4A9 SLC6A2 SLC6A6 SLC7A1 SLC7A5 SLC9A1 SLC9A8 SLC9A9 SLCO2A1 SLCO3A1 SLCO4A1 SLF2 SLIT1 SLMAP SMAD1 SMAD3 SMAD5 SMAD6 SMAD7 SMAP1 SMAP2 SMG6 SMG7 SMNDC1 SMPD3 SMTN SMTNL2 SMURF1 SNAI1 SND1 SNN SNRK SNRPE SNRPG SNX10 SNX14 SNX18 SNX25 SNX30 SNX33 SNX6 SNX9 SOAT1 SOCS3 SOCS5 SOCS6 SOCS7 SOD1 SORBS1 SORBS2 SORBS3 SORCS2 SOX13 SOX4 SOX5 SOX6 SOX7 SP1 SP3 SP7 SPAG9 SPARC SPATA13 SPCS3 SPG21 SPHK2 SPI1 SPINK2 SPNS2 SPOP SPRED1 SPRY2 SPTLC2 SPTY2D1 SQLE SRD5A3 SRGAP1 SRGAP3 SRP14 SRRM1 SSBP2 SSH1 SSH2 SSR2 SSTR4 SSX2IP ST3GAL1 ST3GAL2 ST3GAL6 ST6GAL1 ST6GALNAC3 ST6GALNAC6 ST7 ST8SIA1 STAB1 STAB2 STAG1 STAM STARD13 STAT3 STC1 STEAP2 STIL STIM1 STIM2 STK24 STK38L STK4 STK40 STN1 STOML1 STON1 STOX2 STX11 STX18 SUFU SUGT1 SULF2 SUMO1 SUPT16H SVIL SWAP70 SYDE2 SYK SYN3 SYNC SYNCRIP SYNE1 SYNE2 SYNJ2 SYNPO SYT13 TACC1 TACC2 TAF15 TAL1 TANC1 TANC2 TANK TASP1 TBC1D1 TBC1D15 TBC1D22A TBC1D2B TBC1D31 TBC1D5 TBCC TBK1 TCF25 TCF4 TCF7L1 TCF7L2 TCOF1 TDRD5 TDRD7 TEAD1 TEK TEKT3 TENM2 TENM4 TES TET1 TEX14 TEX2 TG TGFBI TGFBR3 TGIF2 TGM2 THAP1 THAP12 THAP2 THBS1 THRAP3 THSD4 THSD7A THUMPD1 THUMPD3 TIAM1 TINAGL1 TIPARP TJAP1 TKT TLE3 TLE4 TLK1 TLN1 TLR5 TM4SF20 TM9SF1 TMBIM1 TMC1 TMCC1 TMCC2 TMCO5A TMED10 TMEM107 TMEM108 TMEM126A TMEM131 TMEM135 TMEM144 TMEM164 TMEM179 TMEM184B TMEM202 TMEM205 TMEM233 TMEM40 TMEM44 TMEM51 TMEM64 TMEM9 TMPO TMT1B TMTC2 TNC TNFAIP2 TNFAIP3 TNFAIP8 TNIK TNK2 TNKS TNNI1 TNRC18 TNRC6A TNRC6B TNRC6C TNS1 TNS3 TNS4 TOB2 TOM1 TOM1L2 TOMM20 TOMM6 TOR1AIP1 TOR1AIP2 TOR1B TP53 TPBG TPD52L2 TPM1 TPM4 TPT1 TRAF5 TRAK1 TRAK2 TRAM2 TRAPPC3L TRAPPC9 TRDMT1 TRDN TRIB1 TRIM33 TRIM35 TRIM41 TRIM47 TRIM55 TRIM56 TRIM67 TRIM71 TRIM72 TRIO TRIP4 TRMT10A TRPM3 TRPS1 TSHZ2 TSKU TSNAX TSPAN18 TSPAN9 TTC1 TTC28 TTPAL TUBA1A TUBD1 TUBGCP5 TUFT1 TUG1 TULP4 TUT7 TVP23B TXLNB TXN2 TXNDC11 TXNIP TXNRD1 UACA UBALD1 UBALD2 UBASH3B UBC UBE2D2 UBE2H UBE2N UBE2V1 UBE3A UBE4B UBN2 UBR5 UBTD1 UCHL1 UCK2 UGCG UGGT1 ULK4 UMPS UNC13C UNC5B UQCC1 USH2A USO1 USP1 USP10 USP14 USP29 USP3 USP38 USP43 USP47 USP54 USPL1 UST UTRN UVRAG VAC14 VAMP2 VAMP8 VANGL1 VASH1 VAV1 VAV2 VAV3 VCL VDAC2 VEPH1 VGLL2 VIM VIT VPS26C VPS36 VPS8 VRK1 WAPL WASF2 WBP2 WDFY2 WDR36 WDR59 WEE1 WIPI1 WNT11 WNT4 WSB1 WSCD2 WT1 WWC1 WWC2 WWOX WWTR1 XCL1 XRCC4 XRN2 YBX1 YIF1B YPEL5 YWHAB YWHAZ ZBTB20 ZBTB40 ZBTB44 ZBTB46 ZC3H12A ZC3H13 ZC3H15 ZC3HC1 ZCCHC10 ZCCHC14 ZCCHC24 ZCCHC7 ZDHHC1 ZDHHC17 ZDHHC7 ZEB1 ZEB2 ZFAND4 ZFAND5 ZFHX3 ZFP1 ZFP36L1 ZFP36L2 ZFP37 ZFP64 ZFP90 ZFPM1 ZFPM2 ZMIZ1 ZMYND8 ZNF219 ZNF423 ZNF568 ZNRF1 ZNRF2 ZSWIM4 ZSWIM6 ZWINT

Column: emboj2012275s2.xls-ckit_SCL_FLI1_genes-Genes_bound_by_SCL_TAL1_and_Fli1_in_ckit_cells
Caption: Supplementary Table 1
Genes (2440): AARD ABCA1 ABCA12 ABCB4 ABCB5 ABCC5 ABCG1 ABCG2 ABHD12 ABHD16A ABHD2 ABI1 ABRAXAS2 ACACB ACAP2 ACBD5 ACBD6 ACHE ACIN1 ACOXL ACSBG2 ACSF3 ACSL1 ACTB ACTBL2 ACTG1 ACTR2 ACTR3 ADAM10 ADAM12 ADAM17 ADAM23 ADAMTS14 ADAMTS19 ADAMTS2 ADAMTS7 ADAMTS9 ADAMTSL4 ADAP1 ADARB1 ADARB2 ADAT3 ADCK1 ADCY2 ADCY3 ADCY9 ADD3 ADGRF1 ADGRL2 ADGRL4 ADGRV1 ADIPOR1 ADIPOR2 ADM ADORA3 ADRA1D ADRA2C ADRB2 AFAP1L1 AFF1 AFF3 AFF4 AFTPH AGAP1 AGBL3 AGBL4 AGFG1 AGGF1 AGL AGO1 AGPAT3 AGPS AGTR1 AHCTF1 AHI1 AHNAK AICDA AIG1 AIPL1 AK7 AKAP10 AKAP12 AKAP13 AKAP6 AKNAD1 AKR1D1 ALDH8A1 ALDOA ALG14 ALK ALOX12 ALOX5 ALOX5AP ALYREF AMN1 AMZ1 ANGPT1 ANGPTL1 ANK1 ANK2 ANKAR ANKRD11 ANKRD12 ANKRD50 ANKRD9 ANKS1B ANO6 ANP32B ANXA4 ANXA6 AP1B1 AP1M1 AP1M2 AP2A2 AP2B1 AP3B1 AP3M2 AP4E1 APBB2 APLF APOBEC1 APOBEC4 APOF APTX AQP1 ARB2A ARCN1 AREG ARF4 ARF6 ARFGAP3 ARFIP1 ARHGAP18 ARHGAP25 ARHGAP26 ARHGAP28 ARHGAP31 ARHGAP8 ARHGDIA ARHGDIB ARHGEF10L ARHGEF12 ARHGEF9 ARID1A ARID1B ARID3A ARID3B ARID5B ARIH2 ARL14 ARL4D ARMC2 ARMC9 ARPC2 ARPP21 ARRDC3 ARSA ARSJ AS3MT ASAP1 ASB1 ASB4 ASIC2 ASNS ASPH ASPRV1 ASXL2 ATF2 ATF6 ATF7IP ATG16L1 ATG5 ATIC ATP13A1 ATP1A1 ATP1B3 ATP2A3 ATP2B4 ATP2C1 ATP6V0A1 ATP6V0A2 ATP6V0D2 ATP6V1A ATP6V1E1 ATP7A ATP8A1 ATP8A2 ATP8B1 ATP8B4 ATPSCKMT ATRNL1 ATXN1 ATXN10 ATXN2 ATXN7L1 AURKAIP1 AUTS2 AVEN AXIN2 AZIN1 B3GALNT1 B3GALT5 B3GNT2 B3GNT5 B3GNT7 B4GALT5 B4GALT6 B9D2 BAAT BABAM2 BACE2 BACH1 BACH2 BAHCC1 BAK1 BARX2 BATF3 BAZ2A BAZ2B BBC3 BBS1 BCAS2 BCAS3 BCKDHB BCL2 BCL2L1 BCL2L13 BCL7A BCL9 BCLAF1 BCOR BCR BDNF BEND4 BET1 BEX3 BHLHE23 BHLHE40 BHMT BICD2 BIN1 BIRC3 BIRC6 BLM BLOC1S6 BMF BMP2K BNIP2 BOD1 BOD1L1 BRAP BRD2 BRD3 BRPF3 BSND BTAF1 BTBD3 BTBD9 BTF3 BTG3 BTG4 BTN1A1 BUB1B C3AR1 C6 C9 CABIN1 CABLES1 CABP1 CACNA1A CACNA1E CACNB2 CACNG3 CACNG6 CACYBP CALM1 CALM2 CAMK1D CAMK2D CAMSAP1 CAP1 CAPN8 CAPRIN1 CAPZA2 CARD11 CARMIL1 CASP4 CASS4 CAVIN2 CBFA2T3 CCBE1 CCDC12 CCDC14 CCDC146 CCDC32 CCDC54 CCDC60 CCDC80 CCDC87 CCDC88C CCDC9 CCDC97 CCK CCL3 CCL4 CCNB3 CCND3 CCNG2 CCNI CCNJ CCNL1 CCNY CCR2 CCR3 CCRL2 CCS CCSER1 CD163 CD164L2 CD180 CD226 CD244 CD276 CD28 CD2AP CD2BP2 CD300A CD300C CD300LB CD300LF CD302 CD33 CD34 CD47 CD5L CD69 CD93 CD96 CDC42 CDC42BPA CDC42EP3 CDC42EP5 CDC42SE2 CDC50A CDC6 CDCA7L CDCP1 CDH12 CDH17 CDH23 CDK14 CDK15 CDK17 CDK19 CDK5RAP1 CDK5RAP2 CDK6 CDK8 CDK9 CDKAL1 CDKN2B CDKN3 CDON CDRT4 CDS1 CDS2 CDYL CEBPA CEBPG CECR2 CELA1 CELF1 CELF2 CENPU CEP152 CEP41 CEP63 CEP68 CEP70 CERS4 CERS6 CFAP45 CGGBP1 CHCHD3 CHCHD6 CHD2 CHD7 CHD9 CHIA CHMP5 CHN2 CHRDL2 CHRM3 CHRNA9 CHST1 CHST14 CHST15 CHUK CIDEA CIITA CITED2 CKAP4 CLASP2 CLCN3 CLDN1 CLEC12A CLEC14A CLEC16A CLEC2D CLEC4G CLEC6A CLIC5 CLIC6 CLINT1 CLIP2 CLK1 CLTC CMAS CMBL CMTM6 CMTM7 CNGB3 CNNM2 CNOT8 CNPY1 CNR2 CNTLN CNTN5 CNTNAP1 CNTNAP2 CNTRL COBL COL12A1 COL23A1 COL25A1 COL26A1 COL4A3 COL9A2 COLGALT1 COMMD10 COMMD4 COMMD7 COPS8 COPZ1 COQ2 COQ7 CORO1A COX10 COX5A COX7A2L COXFA4 CPB1 CPEB2 CPEB4 CPLX2 CPM CPNE4 CPNE8 CPOX CPPED1 CPSF6 CPXM1 CRADD CRB1 CRB2 CREBBP CREBZF CREG1 CREM CRIM1 CRISP2 CRK CRLF2 CRLF3 CRNKL1 CROT CRYGN CSF1R CSF2 CSF2RA CSGALNACT1 CSMD1 CSMD3 CSNK1A1 CSPG5 CSRNP3 CSRP1 CST7 CSTF2 CTDP1 CTLA4 CTNNA2 CTNNA3 CTNNB1 CTNNBL1 CTR9 CTSE CUBN CUL3 CUX1 CXADR CXCR5 CXXC5 CYB5A CYB5R3 CYBRD1 CYSLTR2 CYTH3 CYTH4 CYTIP DAB1 DAB2 DAB2IP DAGLB DAPK1 DAPP1 DAZL DBF4 DCAKD DCLRE1B DCUN1D1 DCUN1D4 DCUN1D5 DCX DDR1 DDX10 DDX20 DDX21 DDX5 DDX6 DEK DENND1A DENND1B DENND2A DENND2B DENND2C DENND2D DENND3 DENND4A DEPDC1B DERA DET1 DGKI DGUOK DHRS11 DHRS3 DHRS4 DHRS9 DHX37 DIP2B DIPK1A DIPK1C DIRAS2 DIS3L2 DISP3 DLG1 DLG2 DLGAP1 DMXL2 DNA2 DNAAF5 DNAJA2 DNAJB11 DNAJB9 DNAJC13 DNMT3A DOCK1 DOCK10 DOCK2 DOCK4 DOCK8 DOHH DONSON DOP1B DPH1 DPM1 DPP6 DPPA4 DPY19L1 DPY19L3 DSCAM DTNBP1 DTWD1 DUSP1 DUSP10 DUSP18 DUSP2 DUSP22 DVL3 DYM DYNC1I2 DYNLT2B DYRK1A E2F2 E2F3 E2F8 EAF2 EAPP EBF1 EBF4 ECHDC3 ECM1 EDARADD EDEM2 EDIL3 EDN1 EDNRB EED EEF1A1 EEF1E1 EEF2K EEIG1 EEIG2 EEPD1 EFCC1 EFNA5 EGFL7 EGFR EGLN3 EGR1 EHBP1 EHD1 EHD4 EHHADH EIF1 EIF2B3 EIF2B5 EIF3E EIF4A2 EIF4E EIF4E2 EIF4G1 EIF4G2 ELAVL4 ELF2 ELK3 ELK4 ELMO1 ELOA ELOVL5 ELOVL7 EMILIN1 EML4 EML6 EMP1 EMP3 ENOX1 ENPP4 ENTHD1 ENTPD1 ENTPD6 ENTPD7 EP300 EP400 EPB41 EPC1 EPHA3 EPM2A EPN1 ERBIN ERCC3 ERCC8 ERG ERN1 ESR1 ESYT1 ETF1 ETS1 ETV6 EVC2 EVI5 EXOC1 EXOC4 EXOC6 EXOC6B EXOSC10 EXTL3 F10 F12 F13A1 F2RL2 F2RL3 F5 FABP5 FADD FADS1 FADS2 FAF2 FAHD2A FAM107B FAM110A FAM110B FAM120B FAM124B FAM13B FAM168A FAM169A FAM171A1 FAM184A FAM187B FAM193B FAM20B FAM20C FAM43A FAM53B FAM53C FAM78B FANK1 FARP1 FARS2 FASLG FAT3 FBL FBLN1 FBN1 FBXL13 FBXO28 FBXO32 FBXO45 FBXO48 FBXW4 FBXW7 FCGR1A FCGRT FCHO2 FCRL5 FDX1 FDXR FECH FERMT3 FGD2 FGD3 FGD5 FGF10 FGF12 FGF9 FGGY FHIT FHOD3 FIGNL1 FILIP1 FKBP1A FKBP5 FKBPL FLI1 FLT1 FMNL2 FMO4 FMOD FN1 FNBP1 FNDC3B FNDC7 FNIP2 FOS FOSB FOXI1 FOXJ2 FOXK1 FOXN3 FRMD4B FRMPD1 FRS2 FRY FSCN1 FSHR FSTL5 FTH1 FUBP3 FUNDC2 FXYD5 FYB1 FZD4 GAB2 GABBR2 GABPA GABPB1 GABPB2 GABRG3 GABRR2 GADD45G GADL1 GALNT18 GALNT2 GALNT5 GALNT6 GALR1 GAPVD1 GAREM1 GARIN4 GART GAS2 GAS7 GASK1B GATA2 GATA3 GATAD2B GCLC GCNT1 GCNT2 GCOM1 GEM GFI1B GFM2 GFPT2 GGPS1 GHR GHRHR GIMAP4 GIMAP5 GIMAP6 GJA4 GLI2 GLI3 GLIS1 GLRX GLRX5 GLS GMDS GMNN GMPR GNA15 GNAI2 GNAL GNAQ GNAS GNB1 GNE GNG10 GNG11 GNPDA1 GOLGA5 GOLM1 GORASP2 GP9 GPAM GPATCH2 GPATCH4 GPATCH8 GPBP1 GPC5 GPCPD1 GPHN GPNMB GPR155 GPR160 GPR20 GPR33 GPR39 GPRC5B GRAMD1A GRAMD2B GRAP2 GRB10 GRB2 GRHPR GRIA1 GRIA2 GRID2 GRIK2 GRIK3 GRIP1 GRIP2 GRK5 GRK6 GRM1 GRM4 GRM5 GRM7 GRSF1 GSAP GSK3A GSK3B GSPT1 GTF2A2 GTF2H1 GTF2I GTF3A GTF3C5 GTF3C6 GTPBP4 GUCY1A1 GUCY1B1 H1-2 H1-4 H2AC12 H2AZ1 H3-3A H3-3B H3C3 H4C9 HABP2 HACD4 HACE1 HAO1 HAS2 HAVCR2 HBS1L HCAR2 HCLS1 HDAC4 HDDC2 HDGF HDHD2 HDHD5 HDLBP HEATR1 HECTD1 HECTD2 HECW2 HELQ HEMGN HERC1 HERC2 HERC3 HEXIM1 HEXIM2 HHAT HHEX HIBADH HIGD1A HINT3 HIPK2 HIVEP1 HJURP HMG20A HMGA2 HMGB1 HMGCR HMGXB3 HMX1 HNRNPA0 HNRNPA2B1 HNRNPA3 HNRNPF HNRNPU HOMER1 HPCAL1 HPCAL4 HPN HPSE HS1BP3 HS6ST1 HSD17B12 HSD17B6 HSF2 HSP90AA1 HSPA13 HSPA4 HSPA9 HYCC1 ICA1 ICOS ID2 IDE IER3 IFNAR1 IFNAR2 IFNB1 IFNGR2 IFRD1 IFT56 IGDCC3 IGF1 IGF1R IGF2R IGSF11 IKZF1 IKZF2 IKZF4 IL10 IL10RA IL10RB IL12A IL15 IL17RA IL17RD IL19 IL1R2 IL1RAP IL2 IL20RA IL21 IL22RA2 IL6ST IL7R IL9R IMMP2L IMPA2 IMPACT IMPDH2 INCENP INO80C INPP4B INPP5B INSR INTU IPCEF1 IPO7 IPPK IQCH IQGAP2 IRAG1 IRF2 ISLR2 ISY1 ITGA2B ITGA4 ITGA6 ITGA8 ITGA9 ITGAM ITGAX ITGB2 ITGB3 ITIH5 ITK ITLN1 ITPK1 ITPR1 ITPR2 ITPRID2 ITSN1 ITSN2 IYD IZUMO1 JAK2 JAKMIP2 JARID2 JAZF1 JMJD1C JMY JUN JUND KANK1 KANK3 KAT5 KAT6A KATNAL1 KCNA1 KCNB2 KCNC4 KCND2 KCND3 KCNG1 KCNG3 KCNH1 KCNIP1 KCNIP4 KCNJ1 KCNJ10 KCNJ16 KCNJ6 KCNJ8 KCNK3 KCNQ5 KCNS2 KCTD16 KCTD7 KDM2A KDM3A KDM5A KDM5C KDM6B KDM8 KDR KGD4 KHDRBS1 KHDRBS2 KHDRBS3 KIAA1217 KIF11 KIF13A KIF1C KIF20B KIF26B KIF2C KIRREL3 KIT KLF10 KLF13 KLF2 KLF6 KLF7 KLF9 KLHDC2 KLHL18 KLHL24 KLHL32 KLHL35 KLHL6 KLHL7 KMT2E KMT5B KNG1 KPNA3 KPNA4 KRAS KRR1 KRT23 KRT8 KRT80 KSR1 KY LACTB2 LAMA3 LAMA4 LAMP3 LANCL1 LAPTM5 LARGE1 LARP1 LARP4B LAX1 LBR LCLAT1 LCP2 LCTL LDHB LDLRAD3 LEF1 LETM1 LGMN LHFPL6 LHX5 LIFR LIG1 LIG4 LILRA5 LIMS1 LIN28B LINGO2 LIPH LITAF LMLN LMNB1 LMO1 LMX1A LNPEP LPAR1 LPAR5 LPCAT1 LPIN2 LPP LRBA LRFN2 LRFN3 LRIG1 LRP12 LRP1B LRP6 LRPPRC LRRC28 LRRC40 LRRC49 LRRC4B LRRC57 LRRC7 LRRC8B LRRC8D LRRFIP1 LRRFIP2 LRRN2 LSM14A LST1 LTBP1 LTBP2 LUZP1 LY75 LY86 LYL1 LYN LYPD4 LYRM7 LYST LYZL4 LZTFL1 MACF1 MACO1 MACROD2 MACROH2A1 MAGI1 MAGI2 MAGI3 MAMDC2 MAML1 MAML2 MAML3 MAN1A2 MAN1C1 MAN2A1 MANBA MAP2K3 MAP3K1 MAP3K13 MAP3K2 MAP3K5 MAP3K6 MAP4K3 MAP4K4 MAP4K5 MAP6D1 MAPK4 MAPK6 MAPK8IP3 MAPK9 MAPKAPK3 MARCHF1 MARCHF5 MARCKS MARK3 MARVELD2 MAST4 MAT2B MBLAC1 MBNL1 MBP MC2R MC3R MCFD2 MCL1 MCM3AP MCM7 MCTP1 MCTP2 MCU MCUR1 MDGA1 MDGA2 MDM2 MDN1 MECOM MED10 MED12L MED13L MED14 MED17 MED25 MED6 MED7 MED9 MEF2A MEF2C MEGF11 MEIS1 MEIS2 MELK MEOX1 MEP1A METRNL METTL14 MEX3B MEX3C MFSD2A MFSD2B MGA MGAT1 MGAT4A MGAT5 MGMT MGP MICU1 MID1 MINDY1 MINDY3 MIOS MITF MKNK2 MLEC MLH3 MLYCD MMD MMP9 MMRN1 MOB3A MOB4 MOCS3 MPHOSPH9 MPP7 MPPE1 MPZL1 MROH2B MRPL1 MRPL15 MRPL48 MRPS11 MRPS18A MRPS22 MRPS27 MS4A1 MS4A13 MSH4 MSH6 MSRB2 MTA3 MTAP MTCP1 MTDH MTHFD1 MTHFD1L MTHFD2L MTIF2 MTMR6 MTMR9 MTO1 MTPAP MTSS1 MTUS1 MVB12B MX1 MXI1 MYB MYCN MYH9 MYL4 MYLIP MYLK MYO16 MYO18A MYO1F MYO3B MYO5A MYO6 MYT1L MZT2B N4BP2 N4BP2L2 NAA11 NAA60 NAB1 NACA NAP1L4 NAV2 NAV3 NBEA NBN NCCRP1 NCEH1 NCF2 NCF4 NCK2 NCKAP1L NCKAP5 NCOA1 NCOA2 NCOA4 NDC1 NDFIP1 NDUFA10 NDUFA3 NDUFB6 NDUFS4 NEDD4L NEIL1 NEK6 NELFA NEMP1 NEMP2 NEURL3 NF1 NFE2 NFE2L2 NFE2L3 NFIA NFKBIZ NGFR NHLH2 NHSL1 NINJ2 NLGN1 NLK NLRX1 NMD3 NME1 NMNAT3 NMT1 NOBOX NOCT NOL10 NOL9 NOS1AP NOTCH1 NOTCH2 NPAS3 NPC1 NPC2 NPHS2 NPR3 NPRL3 NPY NR1H4 NR1I4 NR4A3 NR5A1 NR6A1 NRDC NRF1 NRGN NRP2 NRXN3 NSA2 NSF NSMAF NSMCE1 NSMCE2 NT5C3A NT5DC1 NT5M NTAQ1 NUBPL NUCKS1 NUDT3 NUDT4 NXPH3 NYX OASL OCLN ODAD1 ODC1 ODF1 OGDH OGFRL1 OLA1 OLFM3 OLIG1 OMA1 ONECUT3 OPCML OPRD1 OPRM1 OPTN ORAI1 ORC5 OSBPL10 OSBPL11 OSBPL1A OSBPL2 OSBPL6 OSBPL8 OSGIN1 OTOA OTULINL OVCA2 OXR1 P2RX1 P2RY1 P2RY12 P2RY6 P4HA2 P4HB PABPC1 PACRG PACRGL PACS1 PACSIN2 PAG1 PAIP2 PAK4 PALM2AKAP2 PAM PAN3 PANK1 PANX1 PARD3B PARD6B PARL PARN PARP1 PARP16 PARP9 PARVA PAX3 PBX1 PCBP1 PCBP3 PCDH7 PCED1B PCF11 PCP4 PDCD10 PDCD1LG2 PDCL3 PDE10A PDE11A PDE4B PDE4D PDE6D PDE7B PDE8A PDE8B PDLIM1 PDLIM5 PDP1 PDPK1 PDS5A PDZD2 PEAR1 PECAM1 PELI1 PEMT PEPD PERP PEX2 PEX5 PFKFB2 PFKM PGAM1 PGS1 PHACTR1 PHACTR4 PHB1 PHF20L1 PHLDB2 PHLPP1 PHTF1 PIAS2 PICALM PIGB PIGG PIGL PIGM PIGN PIGP PIGV PIK3AP1 PIK3C2B PIK3C2G PIK3CB PIK3CG PIK3R1 PIM1 PIP4K2A PIP5K1B PIPOX PISD PITPNC1 PITPNM2 PITRM1 PKNOX2 PLA2G10 PLA2G4A PLA2G4E PLAC8 PLAU PLBD1 PLCB4 PLCG2 PLCL2 PLCXD2 PLEK PLEKHF2 PLEKHG3 PLEKHM1 PLEKHM3 PLEKHO2 PLN PLPP3 PLSCR1 PLSCR2 PLXNA4 PML PMM2 PNPT1 PNRC2 POLG2 POLM POLR1A POLR1F POLR2A POLR2H POLR3GL POLR3K POP1 POPDC2 POPDC3 POU2AF1 PPCDC PPCS PPFIA1 PPIE PPM1A PPM1B PPM1E PPM1G PPM1H PPP1R12A PPP1R15B PPP1R16B PPP1R21 PPP1R9A PPP1R9B PPP6C PPP6R3 PPT2 PRCC PRDM15 PRDM4 PREX1 PRF1 PRIM2 PRKAB1 PRKAG2 PRKAR1A PRKCA PRKCB PRKCE PRKCI PRKCQ PRKG1 PRKN PRND PROCR PROKR1 PROP1 PRPF18 PRPF6 PRR5 PRRT1 PRRX1 PRTG PRUNE2 PSD2 PSD3 PSMA6 PSMB1 PSMB4 PSMB7 PSMC1 PSMC2 PSMD4 PSMD9 PSTPIP1 PSTPIP2 PTCD2 PTCH1 PTDSS1 PTEN PTER PTGER2 PTGER3 PTGR2 PTK2 PTMA PTP4A2 PTP4A3 PTPDC1 PTPN1 PTPN11 PTPN12 PTPN3 PTPN9 PTPRA PTPRE PTPRK PTPRN2 PTPRO PTPRR PTPRT PTRH2 PUF60 PUM2 PYGM QRICH1 QSOX1 R3HDM1 R3HDM2 RAB10 RAB11A RAB27A RAB27B RAB31 RAB37 RAB38 RAB39B RAB3GAP2 RABGEF1 RAC2 RACGAP1 RAD18 RAD21 RAD50 RAD51B RAD52 RAI1 RALA RALGAPA2 RALGPS2 RANBP17 RANBP2 RANBP3L RANBP9 RAP1A RAP1B RAP1GAP2 RAP1GDS1 RAPGEF4 RAPH1 RARS1 RASA1 RASA2 RASGEF1C RASIP1 RASSF2 RASSF3 RBBP4 RBBP6 RBBP8 RBCK1 RBFOX1 RBM15 RBM18 RBM19 RBM24 RBM33 RBM39 RBMS1 RBMS3 RBP2 RBSN RBX1 RCAN2 RCBTB2 RCC2 RCHY1 RCN1 RCOR1 RDM1 REEP2 REEP5 REG4 REL RELN RELT RERE RET RFC3 RFFL RFLNA RFPL4A RFX4 RFX8 RGL1 RGS1 RGS18 RGS2 RGS6 RHEB RHOB RHOBTB1 RHOBTB3 RHOH RIBC2 RIN3 RINT1 RIOK2 RIOK3 RIPK1 RIPOR2 RIPOR3 RIPPLY3 RLBP1 RLIM RMND1 RMND5A RMND5B RNF103 RNF121 RNF125 RNF130 RNF138 RNF144B RNF150 RNF157 RNF169 RNF180 RNF187 RNF216 RNF217 RNF220 RNF24 RNF38 RNF7 RNPC3 ROBO2 RORA RPAP3 RPE RPH3AL RPIA RPL11 RPL22L1 RPL24 RPL32 RPL36A RPL38 RPL41 RPL6 RPN1 RPP21 RPRD1A RPRD1B RPS26 RPS3A RPS5 RPS6KA2 RPS6KA5 RPTOR RRAGC RREB1 RRN3 RRP12 RSAD2 RSBN1 RSBN1L RSL24D1 RSPH1 RSPO2 RTN1 RTN2 RTN3 RTN4IP1 RTN4R RTN4RL1 RTTN RUFY1 RUNX1 RUNX1T1 RUNX2 RUNX3 RWDD3 RYR2 S1PR1 SACK1B SAG SAMD14 SAMSN1 SAP130 SASH1 SASH3 SAXO2 SAXO6 SBF2 SBK1 SC5D SCAF1 SCAF11 SCAMP1 SCAMP4 SCAND1 SCARB1 SCARB2 SCCPDH SCFD1 SCHIP1 SCN10A SCN11A SCNN1B SCNN1G SCOC SCRIB SCRN1 SCUBE1 SCYL1 SCYL2 SDCCAG8 SDHAF3 SDK1 SDR9C7 SEC22C SEC24D SEMA4B SEMA4D SEMA4F SEMA6A SEMA6C SENP2 SENP6 SENP7 SEPHS2 SEPTIN10 SERINC5 SERPINB10 SERPINB2 SERPINB7 SERPINB8 SERPINE2 SETD2 SEZ6L SF3A1 SFMBT2 SFPQ SFRP2 SGCA SGCE SGF29 SGMS1 SGPP1 SGPP2 SGTA SGTB SH2B3 SH2D3C SH3PXD2B SH3RF3 SHANK3 SHISA9 SHISAL2B SHOC2 SHOX2 SHROOM3 SIGLEC15 SIGLEC5 SIK1 SIK3 SIPA1L1 SKAP1 SKAP2 SKIL SLAIN2 SLC12A2 SLC14A2 SLC15A3 SLC16A10 SLC16A12 SLC17A5 SLC19A3 SLC1A1 SLC1A4 SLC20A1 SLC22A23 SLC22A3 SLC23A2 SLC24A3 SLC25A12 SLC25A25 SLC25A27 SLC25A33 SLC25A36 SLC25A38 SLC25A5 SLC27A2 SLC28A3 SLC2A1 SLC2A3 SLC30A4 SLC30A5 SLC35A3 SLC35B3 SLC35B4 SLC35D1 SLC35D3 SLC36A1 SLC36A2 SLC37A1 SLC38A1 SLC38A10 SLC38A11 SLC38A2 SLC38A4 SLC39A10 SLC39A13 SLC40A1 SLC41A2 SLC43A2 SLC43A3 SLC44A1 SLC44A2 SLC44A3 SLC45A3 SLC45A4 SLC4A1AP SLC4A4 SLC4A7 SLC5A1 SLC6A13 SLC6A3 SLC7A11 SLC8A1 SLC9A1 SLC9A8 SLC9A9 SLCO2B1 SLCO3A1 SLCO4C1 SLF2 SLFN5 SLIT1 SLMAP SMAD6 SMAD7 SMAGP SMAP1 SMAP2 SMARCA2 SMARCA5 SMC2 SMCR8 SMG6 SMG7 SMOX SMPD3 SMPDL3B SMTN SMYD3 SNAP47 SNCA SNCAIP SND1 SNN SNRK SNRNP27 SNRPE SNTB1 SNX10 SNX12 SNX15 SNX29 SNX5 SNX6 SNX7 SNX9 SOCS2 SOCS5 SOCS6 SORBS1 SORCS2 SORL1 SOST SOWAHC SOX14 SOX5 SOX6 SOX7 SP1 SP110 SP140 SP2 SP7 SPA17 SPAG1 SPAG17 SPAG9 SPATA17 SPATS2 SPCS3 SPECC1 SPECC1L SPEN SPG21 SPI1 SPN SPNS2 SPON1 SPRED1 SPSB1 SPZ1 SQLE SRD5A2 SRD5A3 SREK1 SRFBP1 SRGAP2 SRI SRL SRM SRP14 SRP9 SRPK2 SRRM1 SRSF4 SRSF5 SRXN1 SS18 SSBP1 SSBP2 SSH2 SSR1 SSTR1 ST3GAL1 ST3GAL5 ST3GAL6 ST6GALNAC1 ST6GALNAC5 ST7 ST8SIA1 STAG1 STAM2 STARD13 STARD7 STAU1 STEAP3 STEAP4 STIM1 STIM2 STK10 STK17B STK25 STK3 STK33 STK4 STK40 STON2 STOX1 STOX2 SUB1 SUFU SULF1 SUMO1 SUN1 SUN3 SUPT20H SUPT3H SURF6 SV2B SVEP1 SVIL SWAP70 SYK SYN2 SYN3 SYNC SYNE1 SYNE2 SYNGR1 SYNRG SYPL1 SYT14 SYT16 SYT3 SYT6 SYVN1 TAB2 TAF5L TAF6L TAFA2 TAFA4 TAGLN2 TANK TARDBP TARS3 TAX1BP1 TBC1D14 TBC1D2 TBC1D5 TBC1D7 TBC1D8 TBC1D9 TBC1D9B TBCCD1 TBCE TBCEL TBCK TBXAS1 TBXT TCEA1 TCF12 TCF3 TCF4 TCP11L2 TCTN2 TDRD1 TDRD3 TEC TET3 TEX14 TEX2 TEX9 TFDP2 TFPI TFRC TG TGFBR1 TGM2 TGM3 TGS1 THADA THAP6 THBS1 THNSL2 THOC1 THOC3 THSD4 THSD7B TIAM1 TIFAB TIMM17A TIPE2 TIPRL TJP1 TJP2 TLCD3B TLE1 TLN2 TLNRD1 TLR2 TLR4 TM9SF4 TMBIM4 TMC1 TMCC1 TMCC3 TMED10 TMEM101 TMEM11 TMEM131 TMEM135 TMEM154 TMEM158 TMEM163 TMEM179B TMEM232 TMEM233 TMEM39A TMEM71 TMEM86A TMPO TMPRSS13 TMPRSS4 TMPRSS7 TMTC2 TMUB2 TNC TNFAIP3 TNFAIP8 TNFRSF14 TNFRSF17 TNFRSF21 TNFRSF8 TNFSF4 TNFSF8 TNIK TNIP1 TNIP3 TNK2 TNKS2 TNP1 TNPO1 TNRC6A TNRC6B TNRC6C TNS3 TOB1 TOMM5 TOP3B TPM1 TRA2B TRAF3IP3 TRAIP TRAM1 TRAPPC10 TRAPPC6B TRAPPC9 TREM1 TREML2 TRERF1 TRIM14 TRIM27 TRIM33 TRIM47 TRIM55 TRIM58 TRIM6 TRIM71 TRIP4 TRMT1 TRMT10A TRMT10C TRMT11 TRMT2A TRPM8 TRPS1 TRPV2 TSC22D2 TSLIG3A TSPAN33 TSPAN9 TSPOAP1 TTC1 TTC39B TTC4 TTLL11 TTYH3 TUBA1C TUBA8 TUBB1 TUBB6 TUBGCP5 TUG1 TULP4 TUT4 TUT7 TVP23B TWF2 TXN2 TXNDC11 TXNDC16 TXNIP TXNL1 TYROBP UBA7 UBASH3A UBASH3B UBB UBC UBE2D2 UBE3C UBE4A UBLCP1 UBN2 UBQLN1 UBTD2 UBXN11 UBXN2A UCK1 UGGT1 ULK3 ULK4 UMODL1 UMPS UNC5C UNKL UPB1 UPP1 UQCRFS1 USF1 USH2A USP14 USP15 USP18 USP24 USP3 USP53 USP6NL USPL1 UST UTP3 UTP6 UTRN VAV1 VAV3 VCL VEPH1 VIM VIPR1 VIT VLDLR VMP1 VPS13A VPS13B VPS13D VPS26C VPS37B VPS37C VPS4A VPS50 VPS8 VRK2 VSNL1 VWF WAC WASF3 WASL WBP2 WDFY1 WDFY2 WDFY3 WDR1 WDR26 WDR27 WDR36 WDR37 WDR4 WDR41 WDR5 WDR7 WDR86 WEE1 WIPF1 WIPI2 WNK1 WSB1 WSCD1 WSCD2 WWOX XDH XPO1 XPO6 XRCC4 YBX3 YEATS2 YEATS4 YIPF4 YME1L1 YTHDC1 YWHAH YWHAZ ZAP70 ZBED3 ZBTB1 ZBTB10 ZBTB16 ZBTB2 ZBTB24 ZBTB38 ZBTB41 ZBTB43 ZBTB46 ZC3H12A ZC3H12C ZC3H6 ZCCHC10 ZCCHC7 ZDHHC17 ZDHHC3 ZEB2 ZFAND4 ZFAND5 ZFAND6 ZFAT ZFC3H1 ZFP3 ZFP36 ZFP62 ZFPM2 ZFR ZFYVE27 ZMIZ1 ZMIZ2 ZMYND11 ZMYND12 ZMYND8 ZNF568 ZNFX1 ZNG1A ZNRF2 ZRANB3 ZSWIM2 ZSWIM6 ZWINT ZYX
